Paper: PMC11545013
Gene lists read by software from the paper's tables and supplementary files (Rummagene). Names were converted to human gene symbols, whatever the organism studied; row order is not kept.

Column: animals-14-03118.nxml-Table_1-Gene
Genes (9): CCNA1 CCND1 CCNE2 CDK1 CYP17A1 CYP27B1 GAPDH HSD3B1 SLC2A4
